Paper: PMC7898949
Source: Rummagene, which extracts columns of genes from supplementary tables. Genes are given as human symbols even where the study used another organism, and not in the table's order.

Column: cvaa019_supplementary_data.docx-0-SNCA
Caption: An expanded method section is available in the **Supplementary material online**  Click here for additional data file
Genes (8): TNIK, CUL4A, CAPN2, AKT1, NOTCH3, MDM2, GGA3, DVL1

Column: cvaa019_supplementary_data.docx-0-TNK2
Caption: An expanded method section is available in the **Supplementary material online**  Click here for additional data file
Genes (8): POLR2E, DVL1, MTMR4, CSNK1D, CUL4B, TRAF3, NOTCH4, GRB10

Column: cvaa019_supplementary_data.docx-0-PDCD6IP
Caption: An expanded method section is available in the **Supplementary material online**  Click here for additional data file
Genes (8): EGFR, PPARG, CASP9, KDR, CUL5, ERBB3, AAGAB, SCN2A

Column: cvaa019_supplementary_data.docx-0-GRIA1
Caption: An expanded method section is available in the **Supplementary material online**  Click here for additional data file
Genes (7): TAS2R38, SCN9A, ERBB4, GTF2H3, SCNN1A, CACNA1C, CUL7

Column: cvaa019_supplementary_data.docx-0-ARRDC3
Caption: An expanded method section is available in the **Supplementary material online**  Click here for additional data file
Genes (7): NDFIP1, SCNN1B, CUL9, PTEN, HGS, CBLB, LRRC59

Column: cvaa019_supplementary_data.docx-0-ADRB2
Caption: An expanded method section is available in the **Supplementary material online**  Click here for additional data file
Genes (7): NDFIP2, DTX1, SCNN1D, ZC3H12D, RAC1, MYC, IGF1R

Column: cvaa019_supplementary_data.docx-0-ARRB1
Caption: An expanded method section is available in the **Supplementary material online**  Click here for additional data file
Genes (7): CCNH, GJA1, SCNN1G, DTX2, ISG15, SLC9A1, RAP2A

Column: cvaa019_supplementary_data.docx-0-ARRB2
Caption: An expanded method section is available in the **Supplementary material online**  Click here for additional data file
Genes (7): TP63, CUL1, RNF7, EPS15, DTX3, MYCN, GGA2

Column: cvaa019_supplementary_data.docx-0-BTRC
Caption: An expanded method section is available in the **Supplementary material online**  Click here for additional data file
Genes (7): CUL2, SIRT2, NOTCH1, DTX3L, FGFR1, LAPTM5, CKAP4

Column: cvaa019_supplementary_data.docx-0-BECN1
Caption: An expanded method section is available in the **Supplementary material online**  Click here for additional data file
Genes (7): LATS1, DTX4, CUL3, FOXM1, SMO, NOTCH2, UVRAG

Column: cvaa019_supplementary_data.docx-1-Gene
Caption: An expanded method section is available in the **Supplementary material online**  Click here for additional data file
Genes (13): DTX2, AKT1, PDCD6IP, CUL3, NOTCH2, MTMR4, SCNN1A, CCNH, SCNN1D, EGFR, CASP9, TAS2R38, CUL4A
